Paper: PMC6508745
Source: Rummagene, which extracts columns of genes from supplementary tables. Genes are given as human symbols even where the study used another organism, and not in the table's order.

Column: pgen.1007989.s002.docx-0-Gene
Caption: List of layer-specific missense variants and corresponding genes (mean AF*>0.5).(DOCX)  Click here for additional data file
Genes (6): RASA4, ABI3BP, CHRDL2, ANKFN1, MRPL18, KDM4B

Column: pgen.1007989.s016.xlsx-dBRsLRs_Top7_GeneList-Gene
Caption: Differentiated missense variants (ΔAF>0.70) in the contrast broilers vs. layers.(XLSX)  Click here for additional data file
Genes (92): AGBL2, ARID5A, POLN, F2RL3, SLC41A2, PGAP1, ARHGEF18, DOT1L, PLEKHM1, CAPN2, TMEM121B, AXDND1, CRLF1, ABHD14A, LTN1, STEAP1, MRPL3, EPS15L1, SSTR3, USH1C, HAUS8, OLFML1, MEGF10, CENPE, SOWAHB, TRIM66, KIFC1, KIFC3, LSP1, ADAMTS8, CDH1, SLC5A5, VAX1, FMN1, ANGPTL3, FHOD1, MUC13, LIMK1, TXN2, DNAH17, TLR3, TNN, CSPP1, DNTTIP2, LRRIQ4, PITPNM3, NAALADL2, DEPDC7, ABL2, HPS5, NEU3, HAUS3, SEC24B, NES, IGSF10, CNGB1, PLEKHG3, YTHDC2, RABGAP1L, TPRN, ABCA7, THRA, TMIGD2, CA14, COMMD7, ANKRD44, MROH5, EFCAB7, CHRNA7, CD244, CRELD2, MYCBPAP, CNTN5, CREB3, TDRD1, CKAP2L, DENND10, MMP15, MPP4, COG4, FCGBP, DROSHA, SPP2, DNAH1, SHROOM3, MORN5, VWA2, COL28A1, ESCO2, DLX3, ASXL2, LEPR

Column: pgen.1007989.s018.xlsx-dRJFsLRs_Top7_GeneList-Gene
Caption: LRs’, respectively. All strongly differentiated missense variants in all four contrasts are compiled in S15–**S18**  Differentiated missense variants (ΔAF>0.70) in the contrast RJF vs. layers.(XLSX)  Click here for additional data file
Genes (326): COMMD7, MBOAT4, ARHGAP11A, PROSER2, BRIX1, LEPR, SCN4B, NHSL2, NIPAL2, MAP3K6, RAI14, SARAF, SLC67A2, TDRD9, SLC16A9, CUX1, ASMTL, PTPRJ, GNPAT, NSUN6, ARHGAP24, POLR1E, TNS3, PKD1, ZNF292, CORIN, GGT5, MARCO, CHRNA7, CEP295, CSPP1, IRX6, PDE4DIP, RGMB, ACOT8, MLNR, USP28, CDH1, PIEZO2, MYCBPAP, HAUS1, SLC28A3, COL6A1, DCDC2, DOT1L, TJP1, B4GALNT3, VWA2, PHACTR2, NBAS, FAT2, HELQ, RFK, PINX1, SREBF1, TET2, PDZD2, MPP4, IL4I1, GPR83, DNAH10, COL6A6, DNAI3, TMPRSS3, ZFYVE16, PHF3, SENP7, RANBP2, ASXL2, ABCA12, PTGS1, RFX6, APLF, ENTREP2, KIFC3, GON4L, LAMC3, MOG, TMED6, FBXO3, PDGFRB, PCGF2, CLEC18A, CEP70, KNL1, ENDOD1, SPAG8, DOK4, SKOR2, CES1, MKKS, IL18, CFDP1, FBXO48, DNAH3, CHRD, TASOR, STARD9, PSRC1, INPP5B, PNP, FANCI, FOXG1, SHE, LRRIQ4, SNCAIP, PPARGC1B, ZNF106, SYNE1, SERPINE3, CELSR2, TBC1D15, SLC5A5, ABCA5, MAN2B2, TMIGD1, STOX1, MCTP2, CCDC33, HYDIN, DNTTIP2, AP4E1, MFSD8, RBP7, ERCC6L, PCNX2, PNPLA8, SYT11, DPF3, POP1, PGGHG, CDC6, THRA, CTC1, PAX4, SLC35A4, SOX18, FZD7, TYW1, ABI3BP, GRSF1, IL6R, OTX1, CKAP2L, RALGDS, NINL, RPS15A, CCDC112, CEP83, TEX12, APC2, GRIA2, ZBTB33, DNAI4, YDJC, KIF7, KPNA5, WDR25, DHRS12, CRISPLD2, TMEM59, PIH1D2, CLIC6, USB1, PKP3, COG4, ROBO4, TMEM121B, BPIFB6, POLQ, ACTR5, EXD3, ADD2, PLA2R1, MMP15, ADAMTS12, PALB2, RFX5, AKNAD1, BPIFB2, ESYT3, DISC1, FDFT1, TPRN, BCHE, SLC9A2, RAD18, PPIC, RANBP17, CCNF, SLC16A10, IGFN1, LAMA5, ZDHHC13, LVRN, TRIM45, CEP68, CHST13, VCAN, KIAA0586, MTREX, IGSF10, SPEF2, MED9, SIRPA, SELP, AGBL2, PPP1R21, ALK, OXTR, PRUNE2, HBE1, HHLA2, PLOD2, FAM162A, BPI, CSNK1G2, NES, URB1, HPS4, AOC1, CDHR4, EHHADH, GSE1, FGF6, ZC3HAV1, POFUT4, DNAH12, SGPP2, SLC30A4, ANKRD55, OTOGL, COL10A1, MROH5, FDPS, PLEKHG4, ATP8B3, KIF24, TMEM207, ANTKMT, KIF12, BTBD8, CARMIL2, CTTNBP2, RHBDD2, BTD, FRMPD2, ABHD14A, SULT4A1, SPAG16, CHGA, CHTF18, ADAMTSL5, MBTPS1, CD244, SORL1, DND1, TMPO, FOXI1, ATP7B, CEMIP, AKNA, ETAA1, RCC1L, BAZ1A, FRMPD1, PDE4A, ATR, ACBD4, IGSF9, CA14, FREM1, MINPP1, TDRD1, CD74, JAK3, CD320, MNS1, FHOD1, ZNF536, KIFC1, ADGB, PSMG2, SLC30A10, PNPLA3, ANKLE1, ST7L, MBNL1, IL20RB, OBSCN, HEPACAM2, TAP2, TRIM54, PEAR1, RPL3L, ZCCHC9, KIAA1549, LOXHD1, MXRA5, RDM1, XKR9, TACC2, RIPOR1, RESF1, GEMIN4, SYTL2, CER1, AFAP1L2, MELK, OGFOD2, ASPH, ADAM12, TMC1, CSF2RB, ZUP1, NOXO1, RNF169, TGFBR3, PAQR9, NEU4, NSUN2, WDR72, UTP14A, ADGRF5, SOWAHB, NPDC1

Column: pgen.1007989.s018.xlsx-dRJFsLRs_Top7_GeneList-Unnamed_6
Genes (264): IARS1, STOX1, CRADD, C4A, SIRPA, KPNA5, IGFN1, PDE4DIP, KIAA0586, PGGT1B, SLC30A4, YY1, DYNLT5, PIEZO2, ARHGAP11A, SLX4IP, ROBO4, XKR9, AOC1, GSE1, OTOGL, MYCBPAP, PLOD2, NCF1, ACY1, CLEC18A, TOPAZ1, ASMTL, PRAM1, PPIL1, SARAF, ZDHHC13, ZUP1, FREM1, TMEM170A, CYP21A2, CHGA, TMEM59, TMIGD1, DCTN5, GPBP1, DNAH12, TMC1, INPP5B, CD164L2, PDZD2, MOG, ABCA12, TET2, TDRD9, HYDIN, SYTL2, KIF12, IL6R, PKD1, AKNAD1, PROSER2, SYT16, PIH1D2, SORL1, FRMPD2, ATP8B3, FDPS, UBE4B, ZC3HAV1, APC2, OCRL, TEX12, TAP2, TASOR, CEMIP, HPS4, CCDC33, ADAMTS12, FAIM, SPAG5, COL6A1, MELK, KIF7, HEPACAM2, ENTREP3, BTBD8, VWA2, CEP83, ACTR5, SOWAHB, SLC16A9, MRPS18C, CMTR2, CDH1, STARD9, RAD1, NT5DC1, CIART, FOXG1, MPP4, RFK, COG4, KIAA1549, SLC25A51, RAI14, ADAM12, ENTREP2, DOK4, PNPLA8, CHRD, ZFYVE16, TMPO, XRN1, HAUS1, ABCA5, OGFOD2, USP28, RDM1, CEP78, CARMIL2, GGT5, PALB2, PHACTR2, CEP68, EXD3, DOT1L, PNPLA3, CUX1, TRIM41, FCHO1, PGGHG, CD320, CACNA2D4, CHST13, BCHE, TMEM207, GON4L, ADAMTSL5, ZNF106, USB1, NINL, VRK3, CD244, NEK11, NHSL2, IP6K1, STX8, PRAG1, IL18, TYW1, CEP76, BPIFB4, ST7L, HBG2, CD74, LOXHD1, AGPAT1, NDUFB10, SEC24C, KIFC3, DNAI3, MDGA2, KIFC1, ATP6V0D1, CSF2RB, TMPRSS3, B4GALT4, SYNE1, PDGFRB, SLIT1, PCNX2, DCDC2, RESF1, CEP295, DND1, BABAM1, BPI, COMMD7, CKAP2L, GNPAT, FRMPD1, RPS15A, RANBP2, ADGRF5, PRUNE2, PDE4A, AKNA, TNS3, PHF3, PSRC1, LAMA5, ZBTB33, SNCAIP, NSUN6, HSDL1, CAV3, MCTP2, TJP1, PTGS1, PPARGC1B, MFSD8, BPIFB2, BAZ1A, TDRD1, FHOD1, DPF3, RALGDS, GRIA2, CES1, ASXL2, ZNF536, MRE11, NR2F1, LRRC3C, AFAP1L2, NR1D1, ARHGAP24, ABI3BP, SELP, HHLA2, ACBD4, ZSWIM3, CTC1, ASPH, LAMC3, SREBF1, PKP3, FANCI, CSPP1, METRN, ATP7B, TBL3, LRRC34, RFX5, MBNL1, INTS6, NEDD4, NEU4, MIX23, MTREX, APLF, UBE2Q1, HSD11B1L, CSNK1G2, RHBDD2, FNDC3A, GCC1, PLEKHG4, RPUSD1, SYT11, OSBP2, NIPAL2, DNTTIP2, PPP1R21, KNL1, MTCH2, RIPOR1, WIPF2, TPRN, SULT4A1, VCAN, GEMIN4, ZDHHC9, TACC2, WDR25, PEAR1, SENP7, SLC5A5

Column: pgen.1007989.s018.xlsx-dRJFsLRs_Top7_GeneList-Unnamed_7
Genes (215): FREM1, ATP5F1D, RPS15A, TDRD9, RESF1, GINS2, BTBD2, PRUNE2, TMEM39A, FCSK, BLOC1S6, VAC14, HHLA2, RFK, USP28, NSUN6, MPP4, FNDC3A, DNAI3, SYTL2, ABCA5, CES1, TEX9, HBG1, CEP295, MOB1B, CEP76, RALGDS, DNAJC21, SENP7, RPS20, VRK3, ZFYVE16, POR, GEMIN4, PSRC1, ZDHHC13, SULT4A1, CARMIL2, KIAA1755, ZSWIM1, BCHE, HPS4, ABHD8, ADAMTSL5, HSDL1, EXD3, NHSL2, VWA2, KIF7, AKNA, TRMT10B, PCIF1, INKA1, CSF2RB, KIF12, UBE4B, OTOGL, WDR25, FHOD1, MAPK8, RAI14, SLC16A9, KIAA1549, MBNL1, NCF1, ABI3BP, OCRL, RIPOR1, PIEZO2, PALB2, FDPS, HELQ, PDE4A, TANGO6, VCAN, ADGRF5, MIX23, PPP1R21, ENTREP3, PDCL, SLC5A5, OSBP2, AGPAT1, LAMA5, BPIFB2, CD320, OGFOD2, PROSER2, TMEM170A, PLEKHG4, TCEANC2, CEP78, ZNF106, NEDD4, HSD11B1L, HINT2, TNS3, DPF3, DND1, PGGHG, SCN4B, ACBD4, CTC1, PEAR1, APLF, XRN1, EHBP1, NUDT8, ARHGAP24, PHF3, SYT16, LRRC34, GPSM2, ATP6V0D1, ATP7B, CEP68, TASOR, PHACTR2, TJP1, IARS1, ORMDL3, MYCBPAP, SLC30A10, SREBF1, GON4L, CCAR1, PNPLA3, CCDC78, KIFC3, CLEC18A, ADAM12, CRADD, FANCI, RFX5, PDE4DIP, INPP5B, TACC2, PDZD2, LAMC3, MAP1S, ST7L, DOT1L, SEC24C, DCTN5, AFAP1L2, ARHGAP11A, NT5DC1, IL18, PKD1, GPBP1, MCTP2, SELP, ZNF536, CD244, KPNA5, DCDC2, KIAA0586, ASPH, PNPLA8, PPARGC1B, ASXL2, NINL, MFSD12, GCLM, TMPO, SLC25A51, XKR9, USB1, CHRD, GRIA2, ZBTB33, BCO2, RANBP2, SNRNP27, COMMD7, INTS6, FOXG1, LOXHD1, ZC3HAV1, IGFN1, ENTREP2, CCDC102A, SARAF, ROBO4, FAIM, DHX29, NEK11, TAP2, RPS2, PCNX2, TMC1, MOG, PRAM1, NR2F1, NEU4, TMIGD1, KCNH2, PRAG1, BLTP2, MRE11, STARD9, KNL1, GGT5, SMYD5, SNCAIP, CUX1, CEP83, BAZ1A, DNAH12, RDM1, CEMIP, RPUSD1, TCOF1, SHE

Column: pgen.1007989.s018.xlsx-dRJFsLRs_Top7_GeneList-Unnamed_8
Genes (165): APLF, PSMB3, IGFN1, SEC24C, SENP7, TASOR, RAD1, TRIM41, MRE11, TAP2, ADAM12, ORMDL3, BLMH, CTC1, TNS3, CCDC78, PGGHG, GRIA2, GON4L, INPP5B, ENTREP3, FDPS, FCSK, GPBP1, KIAA0586, RPS15A, DOT1L, TMPO, VWA2, PDZD2, ACBD4, ROBO3, A4GNT, GGT5, SULT4A1, CD320, SLC16A9, TMC1, WDPCP, ADGRF5, ZSWIM3, CSF2RB, SYTL2, RALGDS, HHLA2, BAZ1A, NPR2, HARS1, TDRD9, AOC1, GAL3ST2, VCAN, TEX12, RESF1, SUN2, PALB2, GNG7, TACC2, ZC3HAV1, PDYN, IL18, USB1, XKR9, B4GALT4, PROSER2, ZFYVE16, PHF3, NSFL1C, BCHE, KIFC3, PPP1R21, NSUN6, CRADD, GPSM2, RPL3L, NEDD4, ASXL2, TCOF1, PSRC1, CHCHD3, USP28, SLC5A5, ZNF106, SYT16, PDE4A, NT5DC1, PLEKHG4, CEMIP, SREBF1, TAF1D, ATP7B, NIP7, PDE4DIP, SCN4B, MOG, IARS1, PPIL1, THPO, FAIM, POR, GEMIN4, UBE4B, CD244, ABI3BP, MBNL1, DPF3, WARS1, CAPZA1, STK11, ENTREP2, NINL, RIPOR1, FNDC3A, BBX, TRPM7, CEP78, MIX23, KIF12, OCRL, SLC1A4, CUX1, OTOGL, XRN1, PRAG1, SLC25A51, POLR2C, NKAP, HELQ, LRRC71, PRUNE2, RFX5, SELP, OGFOD2, MYCBPAP, EXD3, PHACTR2, HSD11B1L, BTBD2, FREM1, RAI14, BABAM1, DCTN5, TAP1, CYP11A1, TJP1, KIAA1755, LRRC34, DCDC2, BPIFB6, GINS2, FOXG1, ZNF536, AFAP1L2, PCSK4, DNAH12, IP6K1, ZNF335, ASPH, TRMT10B, ARHGAP24, CCAR1, PNPLA8, FNBP4, RANBP2, AGPAT1

Column: pgen.1007989.s004.docx-0-Gene
Caption: List of broiler-specific missense SNPs and corresponding genes (mean AF*>0.5).(DOCX)  Click here for additional data file
Genes (16): MISP, ABCA13, ELP4, NVL, INSC, OTOG, ARHGEF18, TOR3A, CWF19L2, UPP2, ABCA9, TNR, CEP170B, KANSL3, ZNF511, VWDE

Column: pgen.1007989.s015.xlsx-dRJFsComs_Top7_GeneList-Gene
Caption: LRs’, respectively. All strongly differentiated missense variants in all four contrasts are compiled in **S15**  Differentiated missense variants (ΔAF>0.70) in the contrast RJF vs. commercials.(XLSX)  Click here for additional data file
Genes (132): PCGF2, CLEC18A, PDGFRB, CDHR4, PALB2, GCNT1, NFIL3, AGRN, MTREX, PEAR1, NEU4, SLC28A3, UTP14A, PLOD2, FREM1, TEX12, IGSF9, VASH1, ABL2, TDRD9, AFAP1L2, PGGHG, SLC16A12, FOXI1, WDR72, ZCCHC9, MELK, SREBF1, TMC1, SKOR2, AP4E1, TRIM54, KIFC3, SERPINE3, ARHGAP11A, BTD, USB1, SPAG8, RCC1L, GRIA2, SRCIN1, CHRD, ADGB, RFK, RFX5, CSF2RB, ADAMTS12, DOK4, MAP3K6, AHNAK2, PIH1D2, KIAA0586, CCNF, ZCCHC7, EHHADH, ASTN1, OBSCN, GLI3, PLA2R1, CTC1, BPI, GLIPR1, ETAA1, DNAI3, POLQ, RANBP17, FBXO48, TMEM121B, ADD2, MUC4, FRMPD1, ANKRD55, JAK3, MOG, CSNK1G2, DNMBP, CORIN, TNS3, IL18, KIF7, CD72, BPIFB2, POFUT4, FANCI, MAST3, IL20RB, SGPP2, TJP1, NINL, LVRN, LRRC19, HYDIN, GGT5, CEP76, TGFBR3, PPIC, DNTTIP2, PAX4, GNAI2, LOXHD1, HAUS1, TRIM36, KPNA5, MTERF2, ZNF536, IL6R, SEMA5B, ABHD14A, HABP2, OTOGL, APC2, PAQR9, SNCAIP, INPP5B, CER1, NSUN2, LAMC3, FBXO3, VWDE, AKNA, XKR9, CCDC112, BAZ1A, MKKS, SPEF2, ADAM12, ATR, MBNL1, MUC1, TET2, MLNR, SLC12A5

Column: pgen.1007989.s017.xlsx-dRJFsBRs_Top7_GeneList-Gene
Caption: Differentiated missense variants (ΔAF>0.70) in the contrast RJF vs. broilers.(XLSX)  Click here for additional data file
Genes (257): ARHGAP11A, FYB1, CNTNAP4, CD244, GRIN3A, MTREX, MYO9B, ANKRD31, PTCD3, ABL2, OTULIN, LRRC19, CPA2, OTOGL, TCP11L2, UPP2, CDH1, AKNAD1, STAB2, BCAN, MAP7D1, KIF7, MCM10, FAM20A, HELB, SCAPER, ALMS1, TUT4, IFT74, DST, TRIM36, ARHGEF19, TNN, PIGB, VWA5B2, HEATR5A, BAZ1A, ANKRD42, CEP162, KCNB2, PLA2R1, BRWD1, DLAT, CHRD, DYDC1, CMYA5, PDE3B, CAPN2, RFC1, SUPV3L1, DIXDC1, LVRN, IL20RB, IL18, YTHDC2, SHCBP1, CD72, ARSK, TRIM66, VPS9D1, MLH3, PLSCR1, HAUS8, AP4E1, SEMA5B, FOCAD, ABHD14A, RANBP3L, IKBIP, TET3, CCNF, MAP10, PPIC, THEMIS, FRMPD1, IFIT5, TSPAN10, KIAA0408, SGPP2, VWDE, CORIN, TET2, HABP2, GNAI2, TMCC1, PLOD2, DCTD, DLX3, ANGPTL3, NUDT9, SLC16A12, KCTD18, PIH1D2, NFKBIZ, BPI, SPAG8, NCOR1, MFAP2, FANCA, DDX50, HHIPL2, ADAMTS12, PGGHG, PRRT3, SNCAIP, PMPCB, TDRD9, ASTN1, SLC12A5, CENATAC, COX18, GLMN, PMCH, TNS3, SKIC3, FCGBP, ANO10, ESCO2, SRCIN1, CIB1, NES, ANKRD44, MOG, TRIM54, MTERF2, PTCH1, ADGRV1, KL, VCAM1, TMEM121B, TMEM220, EARS2, MYO10, BPIFB2, RNPS1, RANBP17, MUC1, MUC4, ZCCHC7, SREBF1, GLI3, NUDT4, CFAP251, ALKBH1, POLQ, CHD6, WDR72, ATIC, MORN5, ABCA9, CER1, ELP1, NINL, CD34, MAP3K6, MUC13, POFUT4, ABCA13, CREB3L1, USB1, RSBN1L, FREM1, KIAA0586, NUDCD1, AGRN, VWF, MRPL18, VASH1, MMS22L, TTLL3, HIVEP3, LRRC71, RRP1B, RFK, TXN2, GPC2, SPATA6, SEMA4D, MAST3, EPHB3, FOXI1, TSGA10, SEC16A, LTN1, CREB3, DOK4, APTX, ARHGEF18, OTULINL, FANCI, GCNT1, ARMC10, PRAG1, OGG1, CANT1, ATR, RFX5, DNAH14, SLC26A8, SHROOM1, DENND10, CEP76, ABHD1, DIS3L, NMRK1, BTBD8, PALB2, CLMN, SOWAHB, AK7, AMER1, SCARF2, BTD, SLC28A3, TMC1, LAMC3, OTOG, FOXE3, UMODL1, GCM1, DNAH17, DARS2, APC2, OBSCN, GGA2, TEX12, FMN1, NFIL3, UBE2B, DLGAP5, RIC3, PRUNE2, CAT, VRK3, GLE1, TGFBR3, KTN1, TAC1, SPAG5, AHNAK2, XYLT1, CCDC112, DNMBP, STIL, PAK5, ADD2, TSLIG3B, EVC, GPSM2, MADCAM1, CRELD2, LOXHD1, IRAG1, UTP14A, GLIPR1, EFCAB5, TSSC4

Column: pgen.1007989.s017.xlsx-dRJFsBRs_Top7_GeneList-Unnamed_6
Caption: Differentiated missense variants (ΔAF>0.70) in the contrast RJF vs. broilers.(XLSX)  Click here for additional data file
Genes (215): TMC1, IL18, ADAMTS12, RFX5, NOBOX, APC2, PIH1D2, NCOR1, DIS3L, COX18, MORN5, SHROOM1, FYB1, SRCIN1, SLC26A8, CCDC137, TTLL3, EXOSC3, BRWD1, NINL, LRRC71, OTOG, TUT4, TLN1, SEMA5B, PGGT1B, SLC16A12, ASTN1, OTOGL, MMS22L, TRIM36, YTHDC2, TRAPPC4, CD34, CABLES2, XYLT1, BTBD8, KLC4, HAUS8, ADPRM, IARS1, ARHGAP11A, MTREX, CA14, KIAA0408, CD164L2, TCP11L2, PLOD2, FOCAD, PMPCB, UBE2B, TET2, SCARF2, AKNAD1, CMPK1, ACVR1, ANKRD31, ARHGEF18, BCAN, CD72, ARSK, GCC1, XRN1, CEP76, TMEM220, NEK11, PFDN4, DDX50, BPI, EVC, SOWAHB, RNPS1, TMCC1, DNAH17, STOX1, TXN2, FANCA, CREB3L1, HABP2, OTULIN, ADGRV1, TNS3, KCTD18, GPBP1, ABCA9, ARMC10, TPGS1, MDGA2, DNMBP, TAF1A, ZDHHC9, ANO10, RXRA, WWC2, NMRK1, LOXHD1, RPUSD3, MTERF2, KIF7, TSSC4, RANBP3L, MUC4, DOK4, KIAA0586, SYT16, PARPBP, TSGA10, OTULINL, RSBN1L, HEATR5A, GLI3, TEX12, ACY1, HIVEP3, TAC1, RFC1, VRK3, NUDCD1, IKBIP, CEP162, EXOC4, VPS26A, NUDT4, MAP7D1, EIF3A, IRAG1, CCPG1, NFIL3, ZCCHC7, PRRT3, SLC38A3, SKIC3, PRUNE2, GGA2, AGRN, GLE1, PGGHG, RHOA, DIXDC1, PLSCR1, CAPN8, CDH1, PTCH1, TRIM66, ANKRD44, PAK5, OGG1, LAMC3, USB1, CHRD, CRADD, GPSM2, TRPV2, NFKBIZ, GCM1, UMODL1, INTS3, UBFD1, CHGB, ANKRD42, FANCI, DST, BPIFB2, CD244, IFT74, SNCAIP, SPATA6, SPATA2L, DOCK7, RIC3, SEC16A, TDRD9, ABL2, EPHB3, MUC1, RFK, GCNT1, SEC24C, PALB2, CFAP251, FAM20A, CROCC, FMN1, MCM10, SEMA4D, PRAG1, VCAM1, EFCAB5, MOG, VWA5B2, MYO9B, SLIT1, CPA2, TBC1D2, MAST3, PNLDC1, ALMS1, FRMPD1, FREM1, MLH3, BAZ1A, GLMN, DLX4, IFT38, CANT1, KTN1, ESCO2, CIB1, HELB, SREBF1, ALKBH1, APTX, AMER1, DCTN5, ABHD1

Column: pgen.1007989.s017.xlsx-dRJFsBRs_Top7_GeneList-Unnamed_7
Caption: Differentiated missense variants (ΔAF>0.70) in the contrast RJF vs. broilers.(XLSX)  Click here for additional data file
Genes (171): CCPG1, APTX, GPBP1, VRK3, MCM10, KIAA1755, CCNF, CFAP251, NEK11, TCP11L2, LIPT1, IRAG1, MOG, HEATR5A, SEMA5B, DST, ABL2, FAM20A, ZNF276, ESCO2, GCNT1, WWC2, IFT74, GLMN, BCO2, ABHD1, DIXDC1, SMYD5, STOX1, ANO10, SYT16, CIB1, IARS1, EVC2, TTLL3, SNRNP27, PLSCR1, TCP1, FANCI, EPHB3, RFESD, XRN1, OTOG, TDRD9, GPSM2, EXOSC3, DHX29, CEP162, NINL, BPIFB2, ZC2HC1C, OTULIN, HIVEP3, BRWD1, TRMT10B, SLC26A8, COG7, AMER1, KIRREL1, FYB1, RFX5, TUT4, DENND10, TRPV2, MYO9B, OGG1, TSSC4, SLC38A3, ARHGAP11A, PGGHG, ANKRD42, CD34, ATP13A2, SEC16A, DNAJC2, CPA2, GLE1, PRAG1, ACVR1, USB1, SCARF2, HINT2, ATP5F1D, SHROOM1, GLI3, SRCIN1, DNAH17, NUDT4, NUDT9, SNCAIP, IL18, CANT1, RFC1, TBC1D2, NAPEPLD, CHRD, NPLOC4, SKIC3, RIC3, PRUNE2, MAP7D1, ALMS1, FOXRED2, TLN1, TMEM220, DCTN5, SREBF1, ZCCHC7, TAC1, SPATA6, COX18, FOCAD, VWA5B2, SEMA4D, ARHGEF18, DNMBP, MUC4, ADGRV1, RFK, TMCC1, TRIM36, RPS25, SEC24C, DYNLL1, CDH3, DOCK7, NFKBIZ, PAK5, RXRA, BAZ1A, KIAA0408, POLDIP3, KIF7, CD244, CREB3L1, CRADD, NOBOX, FANCA, KTN1, NMRK1, NFIL3, ANKRD44, PALB2, LRRC71, LAMC3, MAST3, ISL2, MORN5, JADE2, TNS3, OTOGL, ASTN1, BCAN, ANKRD31, EFCAB5, NDUFB2, YTHDC2, TMC1, OTULINL, TRIM66, KCTD18, SLC16A12, FREM1, HAUS8, CABLES2, LOXHD1, NCOR1, KLC4, CCDC102A, AGRN, KIAA0586

Column: pgen.1007989.s017.xlsx-dRJFsBRs_Top7_GeneList-Unnamed_8
Caption: Differentiated missense variants (ΔAF>0.70) in the contrast RJF vs. broilers.(XLSX)  Click here for additional data file
Genes (137): BAZ1A, MUC4, DCTD, MAP7D1, DENND10, CDC5L, KIAA0586, DIXDC1, MORN5, SEC24C, EVC2, FOCAD, GGA2, SLC26A8, TSSC4, CCDC137, DNAJC2, NUDT9, TBC1D2, HIVEP3, MYO9B, HEATR5A, GPBP1, TRIM36, NAPB, MOG, TRIM66, TTLL3, OTULINL, THPO, NMRK1, KCTD18, LRRC71, BRWD1, SEMA5B, KIAA1755, TAC1, SYT16, UPP2, CDK10, ALMS1, GDPGP1, XRN1, GLI3, CRELD1, GLE1, NAPEPLD, CA14, SHROOM1, EFCAB5, IL18, SREBF1, TIPIN, SRCIN1, RPS25, IRAG1, AGRN, KIAA0408, STK11, BCAN, SCG5, SUN2, TUT4, CROCC, CRADD, TESK1, ANKRD44, RPUSD3, USB1, TCP11L2, NOBOX, A4GNT, TRMT10B, GPSM2, TRIAP1, PRAG1, RXRA, PNLDC1, TEX12, NUDT4, CCDC25, DOCK7, SEMA4D, ANKRD31, RFC1, CD244, IARS1, ISL2, FYB1, POLDIP3, PALB2, TMCC1, OGG1, KTN1, ABHD1, SCARF2, DST, NCOR1, BLTP2, ZC2HC1C, CEP162, VWA5B2, NINL, RFX5, TDRD9, TLN1, NDUFB2, TNS3, DNMBP, PAK5, PIGB, CPA5, MAST3, ZCCHC7, FANCA, SLC16A12, BPIFB6, CCDC90B, FAM20A, CANT1, SPATA6, SEC16A, CREB3L1, TMC1, CENPV, TMEM220, POLR2C, NFKBIZ, RPAP2, NPR2, OTOG, PGGHG, OTULIN, DCTN5, PRUNE2, OTOGL, CHCHD3
